Paper: PMC10925163
Gene lists read by software from the paper's tables and supplementary files (Rummagene). Names were converted to human gene symbols, whatever the organism studied; row order is not kept.

Column: media-1.pdf-12-Unnamed_0
Genes (5): FKBP5, KLK3, SLC45A3, TMPRSS2, ZBTB16

Column: media-1.pdf-16-Unnamed_8
Genes (12): BRD1, BRPF1, BRPF3, DNMT3A, DNMT3B, GLYR1, HDGFL3, MSH6, NSD1, NSD2, NSD3, PSIP1

Column: media-1.pdf-18-Unnamed_0; media-1.pdf-18-Unnamed_1
Genes (6): FKBP5, KLK2, KLK3, SLC45A3, TMPRSS2, ZBTB16
